Source: Rummagene, which extracts columns of genes from supplementary tables. Genes are given as human symbols even where the study used another organism, and not in the table's order.

Genes (14): POLE, BRCA1, BRCA2, MSH2, BRIP1, BARD1, CDK12, ATR, ATM, POLQ, PMS2, MSH6, MLH1, POLD1
Column: curroncol-29-00117.nxml--Gene
Caption: likely to be oncogenic, while the rest are listed as being of unknown significance (**Table 3**)  Functional significance of genes involved in MMR and DNA damage response in urothelial bladder carcinoma in the whole cohort and the groups with high and low TMB. The table shows the number and percentage (in parentheses) of mutations evaluated as likely oncogenic in the OncoKB knowledgebase. The remaining mutations, except for one PMS2 mutation predicted to be neutral, are of unknown significanceMSH2MSH6PMS2MLH1POLEPOLD1BRCA1BRCA2ATMATRBRIP1BARD1POLQCDK12

Paper: PMC8947463
